Paper: PMC7468341 (part 1 of 2)
Gene lists read by software from the paper's tables and supplementary files (Rummagene). Names were converted to human gene symbols, whatever the organism studied; row order is not kept.

Column: mmc2.xlsx-List_of_SARS-CoV-2_Targets-GeneIDs
Caption: host proteins interacting with the novel human coronavirus that was referred to as SIPs (**Table S1**)  Table S1. Integrated Calu-3-Specific Human-SARS-CoV-2 Interactome (CSI), Related to Figure 1
Genes (393): BCL2L1, TARS2, NDUFAF2, TLE1, HEATR3, BRD2, EXOSC2, GIGYF2, SCARB1, PPT1, CLIP4, SAAL1, ATF5, RAB5C, COQ8B, PHB1, MIPOL1, RBX1, CIT, DCTN2, LARP7, POLA2, YIF1A, PRRC2B, HYOU1, GFER, PIGS, FOXRED2, DDAH2, RTN4, GRIPAP1, TIMM10, TMEM39B, RPL36, EIF4H, IL17RA, DNAJC11, TOR1AIP1, EIF4E2, GCC1, PMPCA, SBNO1, MKRN2, EEF1A1, TLE5, ALG8, DNAJC19, CCDC86, AATF, PRIM1, SLC30A9, NPC2, DPY19L1, FBN2, GPX1, MRPS5, SIRT5, TERF1, TBCA, PLOD2, ERP44, AKAP8L, FBXL12, PRKAR2B, GLA, FKBP1A, PCNT, TMEM97, ATE1, PFDN5, NLRX1, RAE1, ELOB, NDUFA10, MFGE8, IDE, BZW2, HS2ST1, MAT2B, NUP58, NGLY1, SERPING1, TAPT1, GHITM, MDN1, SMOC1, JUN, RCAN3, CISD3, ADAMTS1, CEP68, NARS2, CRTC3, RAP1GDS1, SPECC1, PIGO, MEPCE, PMPCB, MTCH1, RETREG3, CNTRL, POR, NOMO3, POLA1, COMT, RAB1A, SLC27A2, VPS39, AAR2, ZYG11B, HMOX1, AP3B1, F2RL1, ARL6IP6, ATP6V1G1, CD9, RPS20, ACAD9, PPP1CA, RHOA, GOLGB1, TOR1A, FBN1, DNMT1, RBM28, AP2A2, TUBGCP2, RAB2A, UBE2I, STOM, CSNK2A2, CLEC4G, PRKRA, AKAP9, DDX5, GOLGA3, BCS1L, MRPS25, TIMM9, HOOK1, TBKBP1, AGPS, GORASP1, SIL1, SCCPDH, MARK1, EXOSC3, FBLN5, UBAP2L, PRKACA, ERC1, MAP7D1, CEP250, CLEC4M, UPF1, INTS4, VKORC1, NEK9, EXOSC5, DPH5, WFS1, WASHC4, CDK5RAP2, PKP2, HECTD1, ZDHHC5, GGH, SNIP1, UBXN8, TOMM70, ZC3H18, ERLEC1, SLC30A7, RAB7A, NHERF1, CAMLG, EMC1, MT-ND4L, ABHD17A, PCSK6, ETFA, REEP6, CEP135, PPIH, ZNF318, TBK1, KPNA2, NDUFAF1, JAKMIP1, ADAM9, ELOC, FYCO1, NUP98, NIN, NEU1, GOLGA7, RIPK1, TGFB1, BCKDK, DDX10, RAB18, SLC25A21, EDEM3, TMED5, NGDN, CYB5B, ERO1B, GPAA1, RAB14, SLC44A2, HDAC2, AP2M1, ANO6, LAS1L, GOLGA2, STAT3, SPART, GTF2F2, CSNK2B, DCTPP1, FAM8A1, CHPF, TRMT1, ACADM, SFTPD, IMPDH2, PTGES2, FAM162A, PLEKHA5, CHMP2A, SRP19, CSDE1, ALG5, LMAN2, ABCC1, FKBP7, MOGS, RBM41, HSBP1, TIMM8B, IKBKB, MACROH2A2, SUN2, SLU7, ZNF503, RRP9, NPTX1, BAG5, TLE3, COL6A1, FGL2, UBAP2, SRP72, HGS, ERMP1, MIB1, ALG11, GGCX, HS6ST2, PLAT, NUP210, ECSIT, BCL2, CLCC1, PDZD11, PSMD8, SGTA, NUP88, CUL2, QSOX2, BRD4, FAR2, TMPRSS2, POFUT1, TSLIG3A, CHMP2B, CWC27, PPIL3, PITRM1, STOML2, SLC30A6, ERGIC1, SELENOS, CHPF2, CAV1, CHEK2, MARK3, OS9, GCC2, CEP112, NOL10, NDFIP2, USP13, TIMM10B, KPNA4, LOX, NSD2, FKBP10, CENPF, RALA, RNF41, DDX21, ATP6V1A, ACSL3, EXOSC8, MKRN3, DCAKD, C1orf50, CEP43, MARK2, BCL2A1, PLEKHF2, SEPSECS, USP54, ATP5MG, BCL2L2, PTBP2, PVR, DPP4, ATP1B1, MRPS27, REEP5, TRIM59, CYB5R3, AKAP8, TCF12, SIGMAR1, ACE2, THTPA, PUSL1, PRKAR2A, XPO1, MYCBP2, ATP6AP1, GDF15, SDF2, PRIM2, TM2D3, MPHOSPH10, LARP1, DCAF7, PLD3, STC2, NUP214, MRPS2, RAB10, PPIG, COLGALT1, ZC3H7A, GNG5, PPIA, GNB1, INHBE, BAG6, PSMA2, CEP350, POGLUT3, MIF4GD, MCL1, NUP54, FASTKD5, TYSND1, NUTF2, MOV10, TUBGCP3, TPSAB1, TIMM29, CD209, RAB8A, NINL, ITGB1, GRPEL1, AASS, VPS11, MTARC1, SCAP, MT-CO2, FKBP15, ANPEP, SNAP47, POGLUT2, RDX, RYBP, IRF3, PDE4DIP, LARP4B, NDUFB9, SKP2, NAT14, ATP13A3, ARF6, NUP62, UGGT2

Column: mmc2.xlsx-List_of_interaction_of_CSI_x0009__x0009__x0009__x0009__x0009-IDA
Caption: host proteins interacting with the novel human coronavirus that was referred to as SIPs (**Table S1**)  Table S1. Integrated Calu-3-Specific Human-SARS-CoV-2 Interactome (CSI), Related to Figure 1
Genes (2380): TRIM26, H4C9, DHX15, GTF2F1, AP1M2, DCP1A, PTK2, CKAP5, CRY1, ACOX1, PTEN, CHORDC1, CIB1, C1orf52, CCNL2, SKIC3, ETV6, HOOK1, ZC3H14, H2AJ, MAFG, SPTLC2, NOD1, NEIL3, SACK1H, CAP1, NECAP2, MSN, MED18, GADD45GIP1, FIGN, PGK1, ATXN7, CLTB, MDH2, OPN3, HMGA1, NMT1, STAT5A, TRIM69, TFDP2, IFNGR1, SNRPD1, CCDC18, WWTR1, USP25, STX11, VCL, TNFRSF9, PIK3R3, LEPR, CKB, EIF6, PSMC4, SLC39A7, KIF22, NABP2, FLOT2, GNB4, ZHX3, FANCG, EEF1D, HSPA4L, VASP, TPRN, MAPKAPK3, MRPS35, PSMA7, CCNB1IP1, CANT1, LMO4, ADK, COMMD9, CD68, CHD3, AKTIP, ANAPC5, CDKN2A, PPP1R12A, RAB43, YWHAE, DEDD2, EGR2, JUNB, PDZK1, MXD1, CPEB2, ZNF318, PAXIP1, CYB5R3, PNP, PSMB2, PMS2, CSF2, GBF1, KIFC1, DIDO1, TBCB, UBA2, E2F6, FHL3, KIF26B, UNC13B, NUP155, GDI1, TIA1, SEC61B, GSTM3, TCF12, GPN3, IL15RA, TRAPPC8, DBNL, BRD8, DCTN2, UBL4A, PIK3C2A, G3BP2, UBR3, HLA-DRA, B3GAT3, CHD1, HNRNPH2, PFDN1, PPA1, MAP1B, ALYREF, ITGA2, DTL, PYGL, VDR, LRP1, INPPL1, BDP1, ANKFY1, METAP2, TPD52L2, PTBP1, RAD54L, ANXA1, NCBP1, TRIM7, CASP1, NR4A2, GNL3L, HLA-DRB5, ZBTB38, TPM4, TGFBR2, NDUFA8, MDM2, TUFM, KIAA1191, PTCD3, GADD45B, BTN2A1, PREPL, SPATA20, AMMECR1, ZSCAN32, TAF15, PRPS1, ASNS, U2AF2, TCOF1, QRICH1, HRAS, ATG9A, FBXO17, CXCL8, SOD2, CASP10, COPG1, PPP2R5B, TNNC1, KDSR, MAP3K5, RPL9, TNFRSF10B, ARCN1, NHERF2, RAB1A, LRRC49, FBXO7, PCM1, ZNF597, OPTN, NCAPG, AEN, MYO6, ACAT2, CLIC1, PARP2, PPARGC1A, CCNB2, PHF8, PHGDH, TBK1, ETS2, SBDS, SMYD3, SMPDL3B, SH3GL1, RPL19, TMPO, RPL10A, GTF3C4, CBX7, MCM2, ETFA, NCOA5, MYH14, DAXX, RPL27A, PCNA, ELMO3, FSCN1, S100A10, KIF21A, GRB10, SUZ12, DIS3L, CARHSP1, MED1, HSPA4, ENDOG, HEXIM1, TLE5, GNL2, TDRD7, CREB1, POLR3A, SGTA, WDR33, KDM3A, DYSF, CALU, PCF11, EPHB3, VDAC3, URB1, KIF2C, RPS3, PPFIA1, APEH, TRA2B, NAT10, DHRS4, C1R, TXN, MAP3K1, SGPL1, BCL2L14, BRIP1, ACAA2, SNW1, ZSWIM6, FMR1, MAPK12, RPL13, CUL1, EIF4A3, ARID1B, EAF1, ITCH, MYH9, CAPN1, SH3RF2, TFG, RAP2A, IRF7, P4HB, FOSL2, CDC27, SPECC1, MYO1C, H1-3, ASAP2, KCTD5, ARHGAP26, CHD4, SPC24, RTEL1, ELOVL5, CORO1B, HK2, NUP62, MIB1, ATP2B1, RBBP4, PLAU, B3GNT3, IQGAP3, KLHDC3, LUC7L2, VPS13A, BLM, PIAS3, POLK, CEBPB, ZFTRAF1, SPTBN2, DAG1, RPP38, NGRN, TMCO1, SLC35E1, DMD, EFNA1, RBM39, CAT, SKA1, ARL13B, B2M, TSG101, DDX24, SERPINA1, STK40, C2CD3, NAA15, PPP2R3A, ETV3, MOCOS, RNF5, ARMC6, CHAF1B, ERBB3, FUBP1, ABCC3, KLHDC2, JUN, POC1A, AURKAIP1, ACTR2, ACTR1A, HSPD1, KIF5B, GSPT1, SACK1B, LAMB3, NDE1, ALDH4A1, ALG5, HMOX2, SSR1, DPYSL3, PPP2R2D, FTSJ1, RPL5, KPNA5, ARHGEF17, ATP6V0D1, TRIP13, PARP9, ANAPC13, EXOC5, RHOQ, DSTN, LIMS1, COCH, MRPL41, SCCPDH, POLD1, CLCN7, PGAP3, IRF2BPL, RASA1, FAM53C, NAV1, IPO11, PTPRK, XRN1, UBE2S, SNCA, EXO1, HNRNPH3, NDUFA13, CERCAM, CLCN2, ITGB1, GSTO2, KAT6A, ZBTB33, CDC5L, WEE1, USP43, KDM5A, SERBP1, RRBP1, EBNA1BP2, CDC42BPA, PRKAR2A, RPS6, PPARG, DPY30, SMC4, GMNN, ATP9A, AGRN, CHCHD6, C3, ZEB1, ACTR1B, CDT1, SCAMP3, CTSD, NDUFB10, BPNT2, NOP58, LYPLA1, PLXNA3, CEP170, SETD5, GPD1L, PPP2R1A, ARRB1, AP1B1, HSF2, CASP8, LANCL1, C4BPB, PPP1R3B, TRIB1, MICAL3, ATRIP, SMC1A, OFD1, FNIP1, SEL1L, ABCD1, PCGF5, SMAP1, POLR2F, CEP152, NCAPH2, ALDH3A2, ENO2, CARD8, NPLOC4, SNRNP48, PPP2R5C, WNK1, CTNND2, COBL, MAGED2, PAFAH1B2, TMTC3, APPL1, KLHL15, EPRS1, RPS10, CETN2, RPS8, GDF15, FANCE, NCAPG2, NCK2, IGF1R, GPI, UAP1, ATF2, ING4, ZNF768, XPC, RAI1, BCLAF1, GABPB1, RNASE1, TUBA1A, HSD17B10, CMPK1, LMAN2, STX7, NCOA4, PCDH9, NFKBIA, PIR, TACC1, LYST, MAGT1, SPIN1, DNMT1, PSMD13, ALDH2, TINAGL1, DHDH, NECAP1, RNF167, PFKFB2, DLG1, NUDT16L1, HMGA2, DEDD, RBL1, DSG2, RIOK3, TAF9, SIAH1, CBX4, RPS15, FAF2, GFUS, LIG1, CHEK1, GABARAPL1, UBR2, CEACAM1, SETX, LDHA, ARHGAP17, ITGAV, OAZ1, VTI1B, HSP90B1, TEX264, CD40, PNRC1, FGFR1OP2, DHX8, ANKRD12, FBXO38, TRAF6, H2AC21, NAA10, PSMB4, RAB2A, CTTN, CENATAC, E2F1, PSMB9, BRWD3, SRSF7, USP1, IGSF8, JAK1, EVPL, MAGOHB, IARS1, MRPL32, BBS9, RAB11A, DAPK1, TAF2, TRAPPC6A, RAD9A, BUB1, SPC25, DAGLB, PITPNB, KCTD2, CTH, RAB4A, RGL1, ACKR4, ST13, DHX30, RPL3, CDKN1A, ANKLE2, BTG1, MIS12, CTNNA1, MED22, DDX5, IL7, SRPRB, LIMD1, SH3PXD2A, SERINC2, PPIL4, SMC2, RPS19, OXCT1, NUP160, GRB7, BIRC5, FGD6, SYNPO, UFC1, IDH3A, TIMELESS, INO80, SNRPA1, MED6, RASSF6, FAHD1, PIN1, STAT3, APOBEC3B, MED12, TEC, WAC, USP11, MVP, TAX1BP3, RANGAP1, STK39, GCC1, SLC25A24, ANGPTL4, THOC2, CCNT1, CLIP1, UBE2T, TPT1, LTA, SUV39H2, CDK5, PCDH1, ZFYVE26, CEP55, XRCC5, WDR48, SEC61A1, GNPNAT1, AKAP13, TUBGCP6, RPL8, PARVA, KIAA0930, MAGED1, TNRC6A, SVIL, NDUFA2, PDLIM7, PYGB, RPS20, TAB2, ASPH, MTCL2, SATB1, UGCG, PIK3R2, HEATR1, EZH2, MLEC, ERCC6L, PSRC1, MGA, YKT6, RIGI, UROS, DHX37, SCLT1, TCF20, PRKCE, SPOP, HARS1, CDCA8, SNX12, CHMP3, FECH, EDF1, YPEL5, ACTN2, UNG, PRMT2, MBD1, UBXN4, MRPL45, TAF4B, MLF1, STARD13, SERPINB5, EMC3, CCDC9, SLC25A30, ARF3, SERF2, GNAS, DCBLD2, MRGBP, MARK2, PACSIN2, ACSL4, RTN4, PPP3CA, CHML, MED17, ITSN2, PUF60, NUCLEOLIN, BRD4, APRT, PTDSS1, AK2, HNRNPK, MRPL3, LASP1, SNX11, RELT, PHF20L1, IREB2, ARHGDIA, CAND1, POLR3D, C3orf52, POLR2G, RDH11, SHMT2, SHCBP1, EPC2, DYNC2LI1, VASH1, UBQLN1, HLA-B, COMMD6, CDV3, MYO19, BCAP31, TMEM38A, RPL36, SGPP1, APPL2, PPP1CB, HMBS, DPAGT1, GNA13, GRN, HSPBP1, BRCA1, FERMT2, VEGFB, NMD3, TRIOBP, NDUFS1, EIF3F, ENKD1, GPHN, CYP1A1, H1-4, SCARA3, GNAZ, CTDSPL2, B3GNT2, CAPZA2, MCM3AP, CBX5, IRAK1, TRIP10, MCL1, TRAK2, MADD, HDLBP, AFF1, TTI2, ALG3, PPP2R5D, KIF24, NCOA2, SERPINB2, RNF149, GLRX3, KLF3, DNAJC7, FLNB, SLC6A8, GOPC, MRPS18A, MAFB, CLINT1, DDX41, RAB7A, RAB5C, FOSL1, L3MBTL3, MRI1, RPS5, XIAP, IFTAP, EIF4H, CDK2, RP2, CSTF3, TGM2, IRGQ, SETD7, FLYWCH2, MNAT1, GFOD1, CD2BP2, FOXM1, PPP1R14B, OAT, STMN1, SBNO1, HOMER3, SCAND1, TBC1D14, DAB2, IMPDH1, MINPP1, BANF1, KMT2A, CREBBP, PODXL, ARL6IP5, PIM1, FXR1, RPL38, MCM5, MYD88, CA8, DENR, FIBP, MLST8, ARHGAP29, BCL2L1, CEBPA, RBM7, CDC73, SMC6, RPP25, NME1-NME2, FYN, MTCH1, PLAUR, TARS1, IMPA1, DDX10, ADAM8, ING5, ELF1, AAMP, AMFR, TPD52, ZFYVE21, PDCD4, ARL2, ZMYND11, SNRPD3, IGHMBP2, RNF185, EED, MRPL44, MBD5, NEDD4L, ADRB2, GNPDA2, LGALS8, SETDB1, ELL, GALNT2, CRK, TRPS1, ATP2A2, CLASP1, RPS25, TXNIP, SLC25A32, CENPF, FBXO21, PSME4, PSMD1, ABCE1, H2AC11, CARS1, ITGB8, GET4, TCEAL4, PLK1, PPARA, RNF31, TSC22D4, RNF14, AKT3, SKA3, SEC13, STX16, RNF41, CEP57L1, PMPCA, PSMC3, MRPS26, ATF3, ZNF417, SPRY2, SRI, ESYT2, TNPO1, RNF130, YBX1, TAF7, HSBP1, TBC1D23, TPI1, WDR1, DNAJB4, FLOT1, UTP15, RNF144B, ADAM17, BCKDK, TSPO, E2F3, LPAR1, CHD8, ATIC, STT3B, DBN1, GRIN2A, RYBP, HGS, PCNP, AFAP1, HSPB8, RPL3L, CNP, HSPA8, COLEC10, ARHGAP11A, TPD52L1, POLH, HADH, REV3L, UBD, YJU2B, GIPC1, SLC1A5, TOE1, EZR, HMGCR, LMO2, IQGAP1, CA11, LGMN, GNB1, RAB11FIP1, B4GALT3, PCCA, DDX60, PRPF40A, SERPINH1, CORO1C, PSEN2, YEATS2, ABL2, MDN1, COG3, SSNA1, RIPK2, RAF1, MAFF, C3orf38, CDK1, RSU1, HSPH1, CTR9, AFF4, TPR, TXNRD1, TROAP, PWP1, POLE, IL1RN, ERN1, KRT18, DND1, CLU, PTPN13, AKR1C1, FDFT1, SPR, CEP72, ZBTB2, FBXW2, PRPF31, EPHA2, ANXA2, MAP3K2, CCT8, DDX39A, MRPS30, NUP98, HEXB, DAD1, HLA-E, CDH2, CANX, FANCI, NDUFV1, BBS2, SFN, NIT2, COPA, KIF12, NDUFAB1, ZNF101, SYK, RPRD1B, RAPGEF2, TNFAIP3, MTHFD2, DDX3X, RPL13A, PTTG1IP, CORO1A, VPS72, HIRA, PPIA, WDFY2, RAD51AP1, PRPF3, PFDN5, DCTN1, NEMF, MAD2L1, TUBB4B, CCDC85B, RBM11, PRR14L, TRMT13, DNAJA2, ZFC3H1, PON2, HLA-DRB1, CNKSR1, DDIT3, MMGT1, PPID, CCND1, COPE, TMCO6, LGALS9, ARMC1, WDR43, CMTM6, DBF4, KIF13B, GART, FOXC1, CAPZB, ACIN1, NFRKB, RREB1, PHLDB2, EIF2AK2, UBE2K, AHCYL2, CNOT1, MPG, TTK, SFPQ, SUCO, SLC25A11, PPP1R15A, PRKDC, PRRC2B, LRP8, AAAS, U2SURP, CXXC4, UBASH3B, TACC3, IARS2, RABGAP1L, YWHAQ, GLOD4, POLR2E, AHNAK, PPP1R13L, RBM27, ADAR, TRRAP, SPRED2, HNRNPR, COPB1, WBP1, CEP85, REL, CDC14A, RABAC1, NMI, HSPA1A, RSL1D1, GMCL1, STOML2, PRR11, RPS6KA5, COX4I1, ZNF562, PDZD8, FRS2, KRT19, ZBTB11, SRSF3, ARID4B, LARP4, BMAL1, SUPT6H, DUSP10, PRPF8, MIF, ABCA2, BAG1, TMED3, EPS8, HECTD3, STRN3, BCL6, MRPL28, ARFGEF2, TRIP12, FGFR1, USP15, PPP1R9A, PRMT5, FAM161A, SNX17, GCA, STX3, CDCA5, TNIK, RPLP0, NT5E, GTF2B, PKP4, ZNF217, STAT6, CD14, DDX17, RINT1, IMPACT, PRDX3, USP54, RTKN, AP2M1, SMNDC1, FGF2, KIAA2013, NCOA3, KDM5C, CROCC, TNF, TUBGCP2, TP53BP1, MLPH, RAB8B, RAB11B, YES1, OLFM4, ETFB, EEF1A2, RPTOR, NET1, CIRBP, GEM, GTSE1, TPM2, PRNP, PAX8, DAZAP2, TUBA4A, TSPAN33, C4A, NCAPD3, IRF9, RPL18, DNAJA1, TPX2, FBL, MCFD2, KCTD17, VDAC1, AGPAT5, ZNF697, TNKS2, CDK12, VIM, ATP6V1A, PHB1, SIRT2, TSPAN3, GTPBP4, CHMP2A, HYOU1, RNF11, ZFPM2, DST, NEDD4, RPL6, NASP, DFFA, L1CAM, CSNK1A1, PDS5A, ZNF263, RALBP1, ELL2, FNBP1L, PLS3, ZNF512B, PUS7, RBCK1, SETD2, PHAF1, SACK1D, SMAD3, HLTF, BRWD1, TES, STAT1, RPL23A, ITPA, RAB5B, NME2, CTSO, ARHGEF12, MYC, MCM4, GET1, ORC1, PIP4K2B, TPM1, PNPO, BIN1, BHLHE40, ABCB9, HMGN5, RPL15, CDCA3, ERLIN2, MRM1, UTRN, NABP1, RRAGA, MET, INF2, EPB41L1, ATG7, CGN, CCNA2, FBXW11, AAK1, GTF2E2, ECH1, PLS1, EEF2, RBM45, GINS3, ACOT8, ETF1, ZNF561, RCC2, GALE, ARID2, PLEKHA5, RPL31, HSPA9, SEC62, MYO1D, PRDM2, WDR26, LDLR, CENPM, CDC42, PSMA5, TRIM28, RAB10, ODF2, PLBD2, COX6B1, RBM5, MBD3, NDRG3, ZC3H3, TJP2, KIDINS220, THAP1, POLR2L, PXDC1, SYNJ2BP, NFE2L2, ERLEC1, AIDA, CYP51A1, CEP135, MAN2A1, CMBL, CDK4, PTPN2, WIPI2, DOK4, ASCC1, EHD1, UBR5, BTBD2, CXXC1, BCOR, TANK, TRIM24, CASP7, RECQL, PPP2R2A, FARP1, MYBL2, MTCH2, SCAF4, ABLIM1, DENND4C, TWF2, TYMP, S100A4, CTNNB1, NR3C1, UBE2E3, CACNG4, TRAP1, PAPSS1, TRPM7, SIN3A, MAD2L1BP, RUVBL1, PLCD3, POLD2, TMED10, BNIP3, BAG3, ISCA1, IL18, BUB1B, SAAL1, METTL5, ITPR2, TMEM62, GPD2, G3BP1, FURIN, RELA, EIF1, NCK1, SF3B1, ATP7A, RPS14, MYEF2, CFTR, KATNA1, AHCTF1, KIF20A, TRA2A, APOL2, INTS5, CCR1, OS9, APEX1, FN1, MCOLN3, PTPN11, CTDSP1, WDR62, GAS2L1, DHRS7, TMOD3, LGALS1, BRAP, TUBB2A, PRKAR1B, GLT8D1, MYLIP, PBXIP1, RBM4, NFKBIB, FLNC, CCNY, PTK6, EXOSC5, VANGL1, IST1, SH3GLB1, QKI, ERI3, ATF6B, PDCD6IP, BRIX1, RPS7, NME1, PPP5C, ATP1B1, CUL4B, REEP5, SGK1, NAMPT, ABCD3, LAMTOR5, HMG20A, MAGI1, ATF7IP, TUBE1, DAAM1, TJP1, EIF4E2, ATP6V1F, ING3, ACADVL, JUND, PDLIM5, TTN, FARP2, LAMTOR1, TDP2, SORBS2, LYRM7, SLC39A6, NOL9, KIF20B, YWHAZ, BLCAP, PRKD2, IL6ST, CAV1, CDK16, POLR3K, KIF4A, COL1A1, ANKRD17, EIF2B1, CLPTM1L, TMEM43, SUN2, ERCC6, DLG3, SNX6, APP, IVNS1ABP, TAF10, CMAS, RBL2, RXRA, HLA-C, IL20RB, AGO1, CDIPT, UGGT1, RPL35A, RPL7A, EPN3, COTL1, FANCA, AKAP12, MRPS31, PARD3, CLTC, HSPA5, ERBB2, RPS13, FAM43A, EPPK1, ANXA11, RPL23, GID8, SRSF10, OTUB1, H3C1, IWS1, ACTB, DHRS2, NFE2L1, ATF4, CEP70, ACVR1, HNRNPL, ITGB5, NVL, PGM3, DVL1, CCDC88A, SEC24D, WDFY1, MORF4L1, ECD, SYNRG, LOXL2, IFIT3, CCNC, UCHL5, EPC1, NDST1, VKORC1, NLRP3, ARHGAP32, JAK2, CCDC50, ORC6, EXOC7, SLC3A2, ZRANB2, PLSCR1, PDXK, NEDD9, TRIM36, CAPN2, PSMA6, HLA-A, ETV5, PPP4R2, HERC4, SDC4, MYO10, NUB1, BCAR1, YWHAG, LSG1, RBM33, PSMA2, NUF2, KDM4A, CDK13, HLA-DPA1, SERPINB8, ROS1, RBBP6, RAD21, WDR3, HIP1, RCOR1, OBSL1, CTNNBL1, RAB17, MYO5A, SERPINB1, RABGGTB, NOC3L, INSIG1, MRPL55, NRP1, CHMP4B, TEX10, LMNA, UBL5, MKLN1, ARF4, SOCS1, ANO3, USP10, PDCD6, LRIF1, RPS27, SUB1, POMGNT1, ACTN4, NOP2, TCTN3, SMURF1, UHRF1, DYNC2H1, PAICS, PTTG1, TCEAL1, NUP214, AREG, DENND10, ZBED1, FANCD2, ZCCHC8, LTN1, CSTPP1, TOPBP1, ALDH1B1, MRPL30, LYPLA2, CIT, CDC25C, SP1, MAP4K4, TXNL4A, RPS23, STK25, RABGAP1, SORT1, BRMS1, ATL3, SNAP29, DDAH2, MYH10, MST1R, BECN1, MICALL1, XPO5, UQCRC1, ASH1L, COPS4, ARL14, NUP153, KIF14, FLII, MLKL, KIF23, IPO5, RPRD2, CENPL, MSH6, LCOR, ATP13A2, PTGFR, LRRC1, BCKDHA, CDK7, ZMAT3, CALM1, HOMER2, EIF4EBP1, SPATS2L, BTN3A2, RPL35, PPL, CTSC, SLC43A3, AHCY, SAMHD1, RBBP8, UBA52, ALDOB, ATE1, NAALADL2, SULT1A1, IFT57, USP5, MIOS, LZTS2, NIPSNAP1, COBLL1, ZRSR2, RPL37A, NUSAP1, GTF3C3, TSC2, BCR, NPDC1, CYFIP2, CENPA, AJUBA, ASPM, KLHL7, RPS16, SRSF8, UBE2I, FUT8, PKP3, NCAPD2, BMPR2, HELLS, LARP1, NUMB, SNIP1, TXNDC11, M6PR, EFNB1, TP53BP2, AGL, CCDC6, SPCS2, UBR4, ZBTB10, CCNB1, IFI30, ATP6AP2, RHOC, EIF2S2, BAZ1A, GMFB, MYO1E, DMXL1, ITGA5, KANK2, NFKBIE, ZMYM5, SRSF6, PBX1, BACE1, POLRMT, USP9X, ZNF281, NCAPH, NUP205, CLK2, ZMYM2, LGALS3, RMND5A, GNPTG, P4HA1, RHOBTB1, PICALM, RRM1, MTHFD1, NFKB2, CD2AP, SQSTM1, LRRFIP1, PARK7, TNFAIP1, ABCF1, IKZF3, RPL18A, C21orf91, PKM, BLTP3A, ZNF707, HELZ, TNFRSF1B, CCDC174, CLK1, ACADSB, AP4E1, ABI2, PTPN1, AP1G1, ARID4A, RALGDS, VAPB, THBS3, EEF1G, NR4A1, SLC12A2, EGR1, EFHC1, RUFY1, KTN1, ZZEF1, PSEN1, GOLIM4, PANX1, VEGFA, TAGLN2, NXF1, DIRAS3, RPS11, NDUFV2, TOP2B, PGD, ISG15, ADIPOR2, CASP3, KCNK1, PLEKHF2, NCOR1, TBL3, STOM, PLK4, PPP1R11, MEIS2, PPP1R2, CSDE1, LMO7, G6PD, RALA, PPP1R10, HERC1, ZMYND8, TTC19, WDFY3, WDR76, DDX46, NFKB1, CDC6, FIRRM, TTLL12, TGFBR1, MYL6, RASSF7, RPL7, CDK18, SAMM50, RRP9, SREK1, RIT1, TAOK2, TRAPPC10, SLC9A1, MSI2, KPNA1, GRAMD1B, BTG2, CWF19L2, PSMB8, BRD2, B4GALT5, ATP1A1, DNAJC2, PHLPP1, PLXNA1, PML, SH3RF1, POU2F1, MBNL2, CTBP1, CHMP1B, TMEM25, THRA, HOMER1, SNRNP200, JOSD2, MYCBP2, ENTREP3, RPS3A, GFPT1, CHEK2, PRDX2, ARAP1, POFUT1, GABRE, KIN, USP46, PSIP1, LIPH, SRPK2, UHRF2, SENP1, FKBP8, ZNF644, RCC1, CDH1, TAP2, MBNL1, NDUFA6, CAB39, PSMA3, BSG, TUBA1B, GIT1, CREB5, KPNB1, MED29, TTC38, UBE2L3, MIDEAS, TRIM34, TMEM165, CCNDBP1, NF2, AARS2, MKI67, PPP6C, CARD10, LRP2, DDX21, VAMP8, BAZ1B, PKN2, PACSIN3, TGS1, FTL, MAPK13, ARHGAP5, H2AX, PVR, ARHGAP1, TSPAN17, BIRC6, FLNA, ABAT, DPF2, NEK2, MAPK3, QPCT, URB2, USO1, RACGAP1, SLC25A16, LNX1, PNN, ARF1, FOS, CDC20, EPHA4, PCK2, EEA1, GGA3, IGF2, UBASH3A, CLDND1, MRPL43, PLOD3, RPL21, HAT1, DHX57, CTBP2, GANAB, TRAF4, EXT1, ACAD10, TUBB3, SIPA1L1, POLA1, MDH1, KPNA2, COMTD1, RRM2, ENAH, SCARB2, TRIM2, BAIAP2L1, MTAP, NDUFB7, MACF1, CD81, PRDX5, DNAJB1, ATP6V0A2, SESN2, MKNK2, GLO1, SNX14, SMCHD1, DNAJB11, ANP32B, SLMAP, NDUFS2, PIP5K1A, BPGM, CYFIP1, NEK6, ZWINT, PNPLA6, GBA1, ANAPC16, NCSTN, LRP6, RBM8A, SH3BP4, HEATR3, CCDC93, GM2A, TIMM13, UTP20, HOXB9, GTPBP1, PKD2, DNM1L, UBA6, ADRM1, SASS6, DKK1, MAP2K4, UBA1, HECTD1, AZIN1, GOLGB1, YWHAH, PTP4A2, CPSF2, SF3B3, GNA11, SFXN5, HSP90AA1, HNRNPUL2, CST6, DDB1, NUP50, NAPA, RICTOR, BACH1, CXXC5, PLEKHM2, ARF5, SDCBP2, CALCOCO2, NUDC, N4BP3, KRT20, RANBP2, KPNA4, TBC1D9B, PPP1CA, MASTL, TRAPPC4, ADAM9, SOCS3, RFWD3, NEK9, CCDC117, SNCAIP, NUMA1, CD44, ANP32A, VAC14, SMAD7, CSNK1G3, AMZ2, CCND3, NR6A1, AKR1B1, ARHGEF2, RPL34, SSR4, SRCAP, ZC3H11A, VWA2, CPSF1, CBR1, STAG2, CLASP2, H1-1, POLA2, SDC1, NAA50, LNPEP, SLAMF7, RAB3GAP1, ASS1, SMURF2, DARS2, TSC22D3, RBM17, RPS9, SMARCE1, DERL1, TNFSF10, ARHGEF26, TOP3A, XPO1, EXOC4, CEP350, TTLL1, SAMD1, SEC24C, TFRC, GIMAP2, HNRNPC, SRSF2, BSDC1, PFKL, ACTG1, STK3, AMBRA1, PFDN6, TRAF1, MORF4L2, BARD1, FAS, TXNRD2, SUPT7L, MPI, PTPN3, DROSHA, HTATSF1, MAN1A2, TRAF2, MMP7, TAGLN, AKR1C2, POLR1B, GHITM, NEDD1, EIF3A, HIP1R, SAMD9, HMGCS1, BCL10, PRKAR1A, FRMD6, HDAC1, PSMA4, TMEM219, ASAH1, UBAC1, VCPIP1, RPS4X, TIGD7, ALDH16A1, HOOK3, FYTTD1, HLA-DMA, ADI1, KIF11, LGALS3BP, HAP1, CABYR, AARS1, PIK3CA, AP3B1, MCM6, HNF4A, PPP1R18, ARL1, UTP6, NDFIP1, TNIP1, ATP6V1C1, MRPS21, RPP14, KLC4, KARS1, FN3KRP, CORO2A, CDK5RAP2, TMEM237, SLC38A6, EIF4A1, TGOLN2, DVL3, TKT, RPS18, MED13, ISG20L2, IDH3B, CDKN2AIP, SAR1A, ZMYM4, KIF1C, ANLN, FBXO6, MTX3, KYNU, DDX1, BAD, TGFB1I1, HNRNPU, CHD9, MDM4, MED8, OGT, MYBPC1, DSC2, NAGK, ALMS1, CERK, CLSPN, BLZF1, THAP4, AP1G2, RNF19B, MAPRE3, STX19, AP2B1, LYN, NAGLU, SMARCA2, SET, SMAD2, ID1, MAP2K2, NOTCH2, CALCOCO1, NNT, ACSL3, PSMD3, ARL6IP4, UPF1, CCNJL, CD99L2, BZW2, PDLIM1, PDIA6, CBLB, VPS28, ITPR3, ESD, PRMT6, UBE2L6, ZNFX1, ZNF587, LRCH3, UBQLN2, SORL1, WDR46, EIF2B4, RAB1B, AKR1A1, AURKB, SPINT2, CENPO, SAV1, NEB, INTS6, DHCR24, NOL8, RPS6KA3, ADD1, FAAP100, TOP2A, TIPIN, RANBP6, CCDC25, CKS2, GTF2H1, EIF4EBP2, CRKL, TCF3, PPP2R1B, DNTTIP2, ACTR10, RFX5, GLRX, SLC35F5, ID3, PBX2, NUP210, UPF2, SNRPE, PPP1R7, PPP6R1, FKBP5, STAT2, CALM2, EPHB2, ITGA6, WDR74, BTF3, SIRPA, ENO1, PIK3R1, LAGE3, CEP250, USF1, ACTN1, FBXO2, POLR1C, FHL2, GET3, TIPRL, GINS2, DDX18, PLK2, PHF14, NGDN, IPO7, ASAP1, LZTFL1, USP7, ATL2, PSMD10, DPYSL2, TRIB3, ECT2, MORC3, BCL3, SH3GLB2, WDHD1, EBP, SART3, TOMM20, DCLRE1C, STK17B, CENPE, ZNF410, DUT, S100A14, KIF15, SEC23A, SRRM1, MAP3K4, SUMO3, RCOR3, TRIM27, ACTR3, ARPC5L, SLC39A10, GRPEL2, NPEPL1, UNC45A, PSMD11, CAST, COPG2, GMPS, MTF2, AURKA, MOGS, HSPB1, CD274, NDC80, RIPK1, RAB6A, RFPL2, C1orf198, TRIM10, PPP1R15B, ATF1, GPX4, KXD1, IBTK, DICER1, NRIP1, SH3KBP1, OSBPL1A, VPS35, CPVL, ZNF317, PAM, DNAJB2, KLK7, TMEM63B, LRRFIP2, KIF3C, MKRN2, BAZ2B, BNIP3L, RNF111, COMMD4, UQCRQ, TMEM132A, PTPRF, CCDC77, RASSF8, SLC25A5, ALDH6A1, CBL, LONRF1, EEF1A1, IDS, KLHL20, SP100, ZSCAN20, ALDH3B1, ESPL1, CFL1, MYO5C, ESR1, HNRNPA2B1, HS2ST1, NBR1, PEBP1, CNOT7, PYCR1, AKR7A2, TJAP1, USP13, BIRC2, BLOC1S6, NDUFS3, TSC22D1, TIAL1, GDF11, DDX47, CCT7, SPTBN1, SRRT, LUC7L3, CNN3, RPL27, SNX3, CNOT2, JUP, IER2, KIFC3, PARD6B, GEMIN5, STIM1, KIF18A, RPL28, SDCCAG8, GGH, TRAF3, IQCE, HLA-DMB, WARS1, TNFSF13B, ITGB1BP1, NHERF1, RPL30, PKN1, SAP18, MGAT5, NAA16, EXOC8, ZNF24, SKIC2, PSMD2, HUWE1, ZNF544, CEP76, JMJD6, PSMA1, KSR1, PRKACB, APOE, KIF18B, TRAIP, VPS26B, BBS4, CD63, SORD, CD47, NOP56, BTBD9, CTSB, CLK3, PFKP, GSR, GCC2, NEDD8

Column: mmc4.xlsx-33_CSPs_Properties-CSPs; mmc5.xlsx-CSPs_expression-CSPs; mmc5.xlsx-CSPs_expression-CSPs_1
Caption: identified 33 CSPs that exhibit more than one high centrality measure (Figures 3E and **Table S3**)  Table S3. 33 CSI Significant Proteins (CSPs), Related to Figures 3
Genes (33): RAB1A, RPS20, PHB1, UBE2I, KPNA4, ITGB1, DCTN2, DDX5, RPL36, EXOSC5, MRPS25, CAV1, PPP1CA, RAB5C, DDX21, RTN4, RAB7A, SPECC1, KPNA2, ATP6V1A, ETFA, UPF1, PPIA, STOM, LARP1, BCL2L1, CEP135, JUN, NUP98, CCDC86, RAB2A, EEF1A1, AP2M1

Column: mmc4.xlsx-Significant_CSPs-HUB_Top5; mmc4.xlsx-Significant_CSPs-Information_Centrality; mmc4.xlsx-Significant_CSPs-PageRank
Caption: identified 33 CSPs that exhibit more than one high centrality measure (Figures 3E and **Table S3**)  Table S3. 33 CSI Significant Proteins (CSPs), Related to Figures 3
Genes (17): RPS20, RAB1A, ITGB1, RAB5C, JUN, CEP135, PPP1CA, RPL36, KPNA2, AP2M1, EEF1A1, RAB7A, UBE2I, RAB2A, PHB1, NUP98, ETFA

Column: mmc4.xlsx-Significant_CSPs-Betweenness_Centrality; mmc4.xlsx-Significant_CSPs-Load_Centrality
Caption: identified 33 CSPs that exhibit more than one high centrality measure (Figures 3E and **Table S3**)  Table S3. 33 CSI Significant Proteins (CSPs), Related to Figures 3
Genes (14): RAB7A, KPNA2, RAB5C, JUN, PPP1CA, UBE2I, BCL2L1, EEF1A1, AP2M1, RTN4, DCTN2, RAB1A, ETFA, ITGB1

Column: mmc4.xlsx-Significant_CSPs-EigenVector_Centrality
Caption: identified 33 CSPs that exhibit more than one high centrality measure (Figures 3E and **Table S3**)  Table S3. 33 CSI Significant Proteins (CSPs), Related to Figures 3
Genes (12): MRPS25, DDX5, UPF1, CCDC86, RPS20, RAB2A, LARP1, EXOSC5, RAB5C, RPL36, EEF1A1, DDX21

Column: mmc4.xlsx-Significant_CSPs-Clustering_Coefficient
Caption: identified 33 CSPs that exhibit more than one high centrality measure (Figures 3E and **Table S3**)  Table S3. 33 CSI Significant Proteins (CSPs), Related to Figures 3
Genes (7): SIL1, RPS20, RPL36, CEP68, REEP6, SPECC1, AAR2

Column: mmc4.xlsx-Significant_CSPs-Harmonic_Centrality
Caption: identified 33 CSPs that exhibit more than one high centrality measure (Figures 3E and **Table S3**)  Table S3. 33 CSI Significant Proteins (CSPs), Related to Figures 3
Genes (18): AP2M1, PPP1CA, CAV1, KPNA4, PHB1, EEF1A1, RAB7A, PPIA, UBE2I, ITGB1, RAB2A, ATP6V1A, STOM, NUP98, CEP135, RAB5C, KPNA2, RAB1A

Column: mmc4.xlsx-Significant_CSPs-Inner_Layer
Caption: identified 33 CSPs that exhibit more than one high centrality measure (Figures 3E and **Table S3**)  Table S3. 33 CSI Significant Proteins (CSPs), Related to Figures 3
Genes (50): DCTN2, CEP135, ATP1B1, RAB7A, ATP6V1A, XPO1, JUN, STOM, PHB1, ETFA, RPL36, EEF1A1, UBE2I, CAV1, PPP1CA, RTN4, STAT3, RAB2A, SNIP1, RPS20, EXOSC5, AP2M1, PSMA2, KPNA2, HYOU1, CCDC86, ITGB1, RAB10, GNB1, UPF1, DDX5, BCL2L1, NUP98, KPNA4, STOML2, RAB5C, MRPS25, NUP214, DDX21, LARP1, CDK5RAP2, MTCH1, MIB1, RAB1A, PPIA, PRKAR2A, RALA, MARK2, CHMP2A, SPECC1
